Paper: PMC6236303
Source: Rummagene, which extracts columns of genes from supplementary tables. Genes are given as human symbols even where the study used another organism, and not in the table's order.

Column: v1.xml-Table_2-Gene
Genes (8): AMER1, CITED1, CTNNB1, IGF2, SIX2, TOP2A, TP53, WT1

Column: v1.xml-Table_3-Gene
Genes (7): CITED1, CRABP2, CTNNB1, IGF2, SIX2, TOP2A, WT1
